Source: Rummagene, which extracts columns of genes from supplementary tables. Genes are given as human symbols even where the study used another organism, and not in the table's order.

Genes (653): ABAT, ABCC8, ABCD1, ABCD2, ABCD3, ABL1, ACACA, ACO1, ACOT11, ACTN2, ACTN4, ADCY4, ADD1, ADGRG6, ADORA2B, ADRA1A, ADRA2B, ADRB2, AGT, AHI1, AIF1, AKR1C3, ALAD, ALDH1A1, ALDH5A1, ALMS1, AMOT, AMOTL1, ANKRD13D, ANKRD2, ANPEP, AP2S1, AP3D1, APC, APEX1, APOA1, APOE, APP, ARB2A, ARC, ARFIP2, ARG1, ARHGAP1, ARHGEF17, ARRB1, ASF1B, ASIC3, ATF6B, ATMIN, ATP1A1, ATP1B1, ATP5MF, ATP6V0A2, ATP6V1C2, AVPR1A, AXIN2, B4GALT5, BACE1, BCL11A, BCL2L12, BHLHA15, BMAL1, BMP10, BMP7, BMPR2, BRCA2, BRD4, C1QBP, C1QTNF12, C2CD5, C5, C9orf72, CACNA1G, CACNA2D2, CACNB1, CACNG7, CACNG8, CALCA, CALM2, CALR, CAMK2D, CAMP, CAMSAP3, CAPN1, CAPRIN2, CARD8, CASP10, CASTOR1, CAT, CATSPERD, CAV1, CBLC, CBR4, CBX2, CBX6, CCDC124, CCL3, CCND3, CDC14B, CDC6, CDK5R1, CDKL3, CENPV, CEP55, CHIA, CHMP4C, CHMP5, CHRNA6, CHST3, CLASP2, CLEC12B, CLIC4, CLN3, CNOT7, CNOT8, CNR1, CNTN6, COL7A1, CPOX, CREB3L2, CREBBP, CRHR1, CRLF2, CRYAB, CRYBB2, CSF1R, CSF3, CSF3R, CSK, CSNK2A1, CSNK2B, CTNNA1, CTNNB1, CTRB2, CTSH, CXCL17, CXCL3, CXCR2, CYFIP2, CYP19A1, CYP3A4, DAB2IP, DBNL, DCSTAMP, DDR1, DDX51, DECR2, DGKZ, DHTKD1, DHX9, DIO3, DKC1, DNAJA1, DNAJC6, DNASE2B, DND1, DNM1, DNMT3B, DRAM1, DRD2, DRD4, DRD5, DVL1, DVL2, DYSF, E2F2, E2F3, ECT2, EDN3, EFNA5, EFNB3, EGFR, EGR1, EGR2, EIF2AK2, EIF6, EMILIN3, EMP2, EPHA4, EPHX1, ERBB2, ERCC3, ERCC6, ERCC6L2, ERG, ERH, ESR1, ETS1, EXOSC4, EZH2, FADD, FAM111A, FARSA, FASLG, FAT1, FBXO7, FCN1, FGD6, FGF18, FGF19, FGF2, FGF20, FGF5, FGF8, FGG, FLNA, FMN1, FN1, FOXC1, FOXE1, FOXG1, FOXJ1, FPR2, FUCA1, FXYD6, FYN, GABRA6, GABRR1, GALNT3, GAS6, GATA1, GATA3, GATA5, GBA1, GCH1, GCK, GDAP1, GDF2, GEMIN5, GFAP, GFRA1, GFRA4, GHSR, GJB2, GJC2, GLP1R, GMFG, GNAI2, GNAO1, GNAQ, GNAT1, GNB1, GOLGA2, GOLGA7, GON4L, GPAT4, GPER1, GPI, GPR101, GPR173, GPR33, GPSM2, GRB10, GRB2, GRHL3, GRIN1, GRK2, GRPEL1, GRPEL2, GSTP1, GTSE1, H2BC11, H4C4, H4C9, HACD2, HAS2, HBD, HEPACAM, HFE, HGS, HIRA, HLA-B, HLA-G, HLCS, HMX2, HNRNPD, HOXA2, HOXB2, HPN, HRAS, HRH2, HSD11B2, HSD17B1, HSD17B14, HSP90AA1, HSP90AB1, HSPB1, IAPP, ID1, IFI16, IFNA8, IK, IKBKG, IL12B, IL12RB1, IL18, IL1B, IL20, IL27RA, IL6, IL7, IL7R, INHBA, INTU, IQGAP1, IRF3, IRS1, ITGA2, ITGB3, ITGB7, JADE3, JAKMIP1, KANK3, KCNA1, KCNA2, KCND2, KCNIP3, KCNJ9, KCTD5, KIF13A, KIF1B, KIF20B, KIF3C, KIF5B, KIT, KLF3, KLF9, KLHL11, KMO, KMT2D, KNL1, KPNA2, KREMEN1, KRT13, KRT39, KRTAP10-8, LAMTOR3, LARS1, LDB1, LEFTY2, LETM1, LIN7A, LOXL3, LRP1, LRRC24, LRRC8A, LSM14A, LTV1, MAP2K6, MAP3K13, MAP4K4, MAPK1, MAPK10, MAPK3, MAPRE1, MARCO, MB, MEF2C, MICAL1, MINDY4B, MIS12, MMP19, MSX1, MTBP, MTMR9, MUL1, MYBPC1, MYH10, MYH11, MYH8, MYO5A, NAA25, NAB1, NAP1L2, NAV3, NCS1, NDEL1, NECTIN2, NEUROD4, NF2, NFKB1, NGF, NIBAN2, NIPBL, NKAIN3, NMNAT3, NOG, NOS1, NOS2, NOX4, NPEPPS, NPHS1, NPR2, NPS, NR1H2, NR1H4, NR1I2, NR2E1, NR2F2, NRARP, NRP1, NSMCE3, NT5C, NUCKS1, NUDT15, OGT, OPA1, OR1L1, OR4N4, OR5L2, OR8K3, OSTN, OTUB1, OXTR, P2RX4, P2RY1, PAF1, PAK1, PAK3, PAK5, PARG, PARN, PARP1, PAX5, PCBD1, PCSK6, PDE3B, PDE5A, PDE6A, PDX1, PEBP1, PERP, PEX14, PHIP, PIK3CB, PIK3R3, PIN1, PIP5K1A, PLAT, PLK1, PLXNB2, PNPLA4, POLR1F, POM121, POU1F1, PPP1R12A, PPP1R3F, PPP2R1A, PPT1, PRKAA1, PRKACB, PRKCZ, PRKD2, PRKN, PROX1, PRR5L, PSEN1, PSMA5, PSMA6, PSMB1, PSMB9, PSMC6, PSMD12, PSMD3, PSMD8, PSMD9, PSMF1, PSRC1, PTBP1, PTGS2, PTN, PTPN1, PTPN22, PTPRC, PTPRF, PTPRJ, PURA, RAB3GAP1, RAB3IP, RABGAP1, RAC1, RAN, RARG, RARRES2, RASSF2, RB1, RBMXL1, RBX1, RC3H1, RELL1, REM2, RET, RFTN1, RFX2, RGPD2, RGS2, RHBDF2, RHOA, RHOB, RHOC, RIMS2, RIMS4, RINL, RLF, RNF133, RNF183, ROCK2, RORC, RPA2, RPL23A, RPL26, RPL29, RPS6KB1, RPUSD3, RTN4IP1, RWDD3, RYBP, S100A9, SCFD1, SCN1B, SCN2A, SCOC, SDC4, SEH1L, SELENOK, SELENOM, SELENOW, SEMA5A, SEMA6A, SETX, SFN, SGO1, SH3GLB1, SHANK1, SIRPA, SIRT1, SIRT2, SIX5, SKAP1, SLA2, SLC10A6, SLC12A4, SLC30A10, SLC35C1, SLC41A1, SLC6A2, SLC6A6, SLC9C1, SLITRK5, SLITRK6, SMAD2, SMR3A, SMYD2, SNAI1, SORL1, SOX8, SOX9, SP3, SPATA46, SPCS3, SPINT4, SPTB, SRCIN1, SRD5A1, SRSF10, SRSF4, STAP1, STAR, STAT1, STK11, STRC, STX1A, STXBP5L, SUPT20HL2, SVIP, SYN2, SYNJ1, SYT17, TAB3, TAF4, TBX1, TBX5, TEKT4, TGFB1, THBS1, THRAP3, TIAL1, TIMP1, TLR10, TLR9, TMEM161A, TMEM38B, TMSB10, TNF, TNFRSF11A, TNFRSF1A, TNFSF14, TNP1, TNRC6B, TOM1L2, TOMM20L, TP63, TP73, TPR, TPST2, TRABD2A, TRAF1, TRAK2, TRIAP1, TRIM15, TRIM32, TRIML2, TRPV4, TSC1, TSPY8, TTK, TUBB2B, TWSG1, TXN, TYMS, UBE2I, UBE2S, UBE3A, UBR2, UCHL5, UCP2, UHMK1, UNC13D, UQCRC2, USP15, USP7, USP9X, VAMP8, VAPB, VCAM1, VPS11, VPS13A, WAPL, WDR75, WNK3, WNT16, WNT8A, XBP1, XRN2, YWHAE, ZBTB1, ZC3H12A, ZDHHC1, ZFAND2A, ZFHX3, ZFP36L1, ZMYND10, ZNF830
Column: bt-30-1-98-supple2.xlsx-GO_BP-Unnamed_199

Genes (662): AARS1, ABRA, ACACB, ACADVL, ACTN1, ACVR1C, ACVR2B, ADD2, ADGRG3, ADI1, ADPRS, ADRA1D, ADRA2A, AGT, AHSG, AKIRIN1, ALAD, AMD1, AMFR, AMN1, ANXA5, AP3S1, APBA1, APEH, APOA1, APOC1, APOE, APOL1, APP, APPL2, AQP1, AQP4, ARC, ARF1, ARHGAP36, ARHGAP4, ARHGEF37, ARHGEF7, ATG101, ATM, ATMIN, ATP2A1, ATP6V0E1, ATP6V1D, ATP6V1G3, ATP8A2, ATP8B3, AVPR1A, BAD, BAG3, BAG4, BBS12, BBS2, BCAR1, BCL2, BCL6, BFSP2, BID, BMP8A, BMPR2, BRK1, BTLA, C3orf38, C5AR1, C5AR2, CACNA2D2, CACNB2, CACNG7, CAD, CALHM1, CALM3, CAPNS1, CARHSP1, CASQ1, CAV1, CBL, CBX5, CCDC3, CCDC88B, CCL3L1, CCN3, CCNA2, CCNYL1, CD177, CD38, CD3E, CD40, CD47, CD80, CDC42BPB, CDC7, CDK5R1, CDON, CEACAM1, CECR2, CFAP54, CFLAR, CHMP1B, CHMP7, CHRD, CHRNA9, CHST11, CHTF18, CITED1, CLEC4E, CLN8, CNOT3, COA8, COBL, COLQ, COPS7B, COX6C, CPS1, CRABP1, CREBL2, CRH, CRHR2, CRYBB3, CSF3R, CSN1S1, CSPG4, CTNNA2, CTNS, CTSF, CTSK, CUL9, CX3CL1, CXCL8, CXCR1, CYBA, CYLD, CYP11A1, CYP19A1, CYP39A1, CYP3A5, DDRGK1, DDX21, DEFA1, DEFB103A, DEPDC1B, DGKE, DHX36, DISC1, DLAT, DLG1, DNAAF4, DNAJC5, DNER, DNM2, DOCK1, DOK1, DPEP1, DPH3, DRD3, DSCC1, DSG1, DSPP, DTL, DVL2, DVL3, DYSF, E2F3, E2F4, EFNA5, EGF, EGFR, EGR1, EIF2AK1, ELANE, ELFN1, ENG, ENO4, EP300, EPHX2, EPO, ERBB3, ERCC1, ERF, ERP44, ESR1, ESRRA, ETS1, EXT1, EZH2, F2, F2RL1, FAAH, FAIM2, FARP2, FASN, FBP1, FBXW7, FCHSD1, FER, FETUB, FFAR1, FGF18, FGF21, FGF4, FGF6, FGF9, FGR, FKBP6, FLCN, FLNA, FMR1, FNDC3A, FOXE3, FOXF1, FOXH1, FOXP3, FSCN2, FTL, FUCA2, FXYD5, FYN, GAB2, GABRB1, GABRR2, GAS6, GATA6, GBP1, GDE1, GDF2, GDPD3, GEMIN4, GFRA2, GHR, GJA1, GJB3, GLCE, GLI1, GLI2, GLRA1, GNAQ, GNAS, GNAT2, GPER1, GPR32, GPR35, GPR4, GPR61, GPR65, GPR68, GPRASP3, GPSM2, GREM1, GRIN2A, GRM1, GSTP1, GUSB, H1-10, H4C6, HAP1, HAS3, HAUS1, HBE1, HBEGF, HDGFL3, HES5, HGF, HINT1, HIRA, HK3, HLA-C, HMGCL, HNF1B, HNRNPF, HOXA1, HOXB3, HPGD, HPRT1, HRG, HSD17B3, HSF1, HSP90AA1, HSPA5, HTR1A, HTR2A, IBTK, ICAM1, ID2, IDO1, IFNA10, IFNL2, IFRD1, IGF1, IL10, IL12RB1, IL12RB2, IL1R1, IL23R, IL33, IL36G, IL6ST, IL7, ILK, IMPACT, INAVA, INHBA, INHBB, IPO5, IQGAP3, IRGM, IRS1, IRS2, ISCU, ITGA3, ITGAL, ITGB8, IWS1, JAK2, KBTBD8, KCNA2, KCNA3, KCND3, KCNE2, KCNIP2, KCNJ10, KCTD2, KDM4C, KIF14, KIF18B, KIF5A, KISS1, KLHL40, KLK5, KRAS, KRT14, KRT17, KRTAP10-3, LGALS3, LGMN, LGR4, LIF, LIG3, LIMD1, LIN28B, LPAR1, LRP2, LRP6, LRRC38, LRRK2, MAD2L1BP, MAFA, MAGI2, MAGI3, MAP2K7, MAP3K12, MAPK1, MAPK14, MAPK15, MAPK7, MARVELD3, MEF2C, MEOX1, MESD, METAP1, METTL3, MIGA2, MKKS, MKS1, MPC1L, MPHOSPH8, MSX2, MTHFD2L, MTMR8, MTOR, MUC5B, MUS81, MUSK, MYBPC2, MYH9, MYL2, MYO10, MYO1D, NAA15, NAA35, NAB2, NABP1, NACC2, NCK1, NCKAP5L, NEDD4, NEGR1, NETO2, NFE2L1, NFE2L2, NFKB2, NFKBID, NGFR, NIN, NIPBL, NKX2-3, NKX3-1, NLGN3, NME1, NME5, NOD2, NOG, NPC1, NPHS1, NPPA, NR2F6, NRXN1, NUDT19, NUP153, NUP188, NUP37, NUP54, NUP62, NXN, OGDHL, OGT, ONECUT2, OPRM1, OR1J2, OR2Z1, OR51E2, OR5K1, OR8J1, OSBPL3, P2RX5, P2RY4, PAK2, PAM, PARP1, PAWR, PBK, PCBP2, PCBP4, PDE6C, PDP2, PDXK, PEA15, PEBP1, PENK, PER2, PEX2, PFN1, PHACTR4, PHF8, PHYH, PIGS, PIK3CD, PIK3R1, PIP5K1B, PIP5KL1, PKDCC, PLAU, PLXNB1, PMAIP1, POLB, PON1, POP4, POU3F2, PPAT, PPP1R15A, PPP1R16B, PPP1R3E, PPP1R9A, PPP2R3C, PRDM9, PRDX1, PREX1, PRKAR2B, PRKCH, PRNP, PROM2, PRPF18, PRPS1, PRXL2C, PSMA1, PSMA6, PSMA7, PSMB10, PSMD13, PSMD4, PSMD9, PTEN, PTGER1, PTGES, PTPRM, PTPRO, PUS7, RAB1A, RAB3GAP1, RAC1, RAC2, RAD9A, RAPGEF1, RBL2, RBP4, RDX, RELA, RELB, REST, RFX3, RGCC, RGS3, RGS9BP, RHOD, RIGI, RIMBP2, RIMS1, RIMS4, RIPK2, RNF216, RPE, RPL23, RPL24, RPL26, RPL27, RPL31, RPS7, RUFY3, RWDD1, SAR1B, SART1, SASH3, SAXO6, SBNO2, SDCBP, SEC61A1, SELENOK, SELENON, SEMA4A, SEMA4G, SEMA7A, SERP1, SESN3, SETD2, SETX, SFRP1, SHANK3, SIN3A, SIRT1, SIX1, SLC17A5, SLC25A31, SLC30A8, SLC32A1, SLC4A5, SLC6A3, SLC6A7, SLC7A10, SLC9C1, SLIT2, SLX1B, SMAD3, SMAD6, SMO, SNAI2, SNAP25, SNPH, SNW1, SNX6, SNX9, SOCS1, SORT1, SOX12, SOX5, SPI1, SPICE1, SPO11, SPP1, SPTBN1, SRF, SRSF5, SSC5D, SSX2IP, STAC3, STAP1, STAR, STAT3, STAT5B, STOX1, STRBP, STX4, STXBP1, STXBP4, STXBP5L, SUMO1, SUPT7L, SWAP70, SWI5, SYNJ1, SYNJ2, SYP, TACR2, TAF4B, TAF7, TAFA3, TARM1, TBCCD1, TBX2, TBXA2R, TGFB1I1, TGFB3, TGFBR1, THEMIS, THOC5, TIAM1, TICAM1, TIMP2, TIPE2, TLR3, TMEFF2, TMEM37, TMF1, TMSB4X, TMT1A, TNF, TNFRSF12A, TNFRSF1A, TNFSF13, TNP2, TPRKB, TPST1, TRAF2, TRAPPC12, TRAPPC2, TRIM2, TRIM39, TRPV3, TRPV4, TSG101, TTLL1, TUBA1A, TUBG1, TWIST1, UBA52, UBE2J1, UBE2L3, UBE2Z, UCP1, UGT1A8, ULK1, USP9X, UTP15, VAPA, VASP, VCP, VGF, VMP1, VPS4B, VPS9D1, WHRN, WNK2, WNT3A, WNT5A, WT1, XRCC3, YBX3, YWHAB, ZBTB20, ZC3H12A, ZC3HC1, ZCCHC12, ZNF236, ZNF385A, ZW10
Column: bt-30-1-98-supple2.xlsx-GO_BP-Unnamed_200

Genes (659): ABCC8, ABL1, ABL2, ACTB, ACTC1, ADAM15, ADAMTS9, ADCY4, ADGRE3, ADGRV1, ADRA2C, AGTR1, AGTR2, AKR1B1, AKR1C3, AKR7A2, AKT1, ALDH1A2, ALDH1A3, ALX4, ANAPC11, ANAPC4, ANGPT4, ANK2, ANKRD16, ANKRD17, ANXA8, AP2A1, AP3B1, APLP1, ARF1, ARF6, ARHGAP15, ARHGAP5, ARHGAP8, ARHGEF10, ARHGEF39, ARHGEF5, ARMC8, ARNT, ARRB2, ASS1, ATP2A2, AVPR1B, B4GALNT1, BAAT, BBS4, BBS9, BCL10, BCL11B, BGLAP, BIN1, BLOC1S3, BMP10, BOK, BPGM, BRAT1, BRINP1, BUB3, C17orf75, C2CD4B, C6, CABIN1, CACNA2D4, CACNB3, CACNG6, CALCA, CALR, CAMK1, CAMK2B, CAMK4, CAPZA1, CAPZA3, CARNMT1, CASP1, CASP8, CBARP, CBFB, CBLN4, CBX7, CCDC13, CCDC39, CCL2, CCL4, CCND1, CCT5, CD1A, CD2AP, CD38, CD47, CD86, CD9, CDC25C, CDC45, CENPS, CENPX, CEP290, CER1, CHST9, CLASP2, CLSPN, CLTRN, CLU, CNOT4, CNTN1, COA6, COL27A1, COPB2, COX7A1, CPNE3, CREB1, CREBL2, CREM, CRHBP, CRLS1, CRY2, CRYGA, CRYGD, CSGALNACT2, CSNK2B, CTLA4, CTNNB1, CTRL, CTSH, CTSL, CXCL10, CXCL12, CXCR2, CYFIP2, CYP1B1, CYP4A11, DAB1, DAP, DAPK1, DAPK2, DCDC2, DECR2, DEFA3, DERL2, DGAT2, DGKD, DIAPH1, DLD, DMRT1, DNAJA3, DPCD, DPYSL2, DPYSL3, DRD1, DRD5, DSG2, DTX3, DUSP1, DUSP15, DVL3, DYNC1LI1, DYRK2, DZIP1, E2F4, E2F5, EDN1, EGF, EGFR, EIF2AK2, EIF2S1, EIF5AL1, ELF1, EME1, ENPEP, ENPP2, EPG5, EPHA2, EPRS1, ERBB4, ERCC2, EREG, ERRFI1, ESPL1, ESRRA, ESRRB, ETV2, EXOSC3, EXOSC4, EXT2, EZH2, F11R, F2, F2R, F2RL2, F7, FABP4, FAIM2, FARP2, FAS, FBXL15, FBXL8, FBXO5, FDXACB1, FER, FEZF2, FFAR4, FGB, FGD4, FGF10, FGF16, FGF21, FGF7, FHIT, FIGNL2, FLOT2, FMN2, FOXC1, FOXJ1, FOXO3, FOXP2, FXYD4, FYN, FYTTD1, FZD5, G6PC3, GAB1, GAB2, GABRB2, GAPDH, GART, GAS2L3, GATA2, GBA1, GCG, GDNF, GFRA3, GHRHR, GJA10, GJB5, GLI3, GLRA2, GNAI1, GNAL, GNAT2, GNB1, GOT1L1, GPAM, GPC3, GPD1L, GPER1, GPR119, GREM1, GRIN2B, GRM4, GTF2I, GUCA1C, GXYLT2, GYG1, H4C12, HAAO, HAT1, HBEGF, HBG1, HCK, HEXA, HGF, HIF1A, HIP1R, HLA-DPA1, HMGB1, HMGCL, HMGCR, HNRNPH1, HOXA2, HOXA3, HOXB4, HP1BP3, HPGD, HRAS, HRH1, HSD17B2, HSF1, HSP90AB1, HSPA5, HSPB1, HTR1B, HTR2B, HYAL1, HYAL2, IER3, IFI16, IFIH1, IFNA13, IFNG, IFNL3, IFT54, IGF2, IL12A, IL13, IL13RA2, IL1B, IL21, IL34, IL36RN, IL6, IL7R, ILK, INPP5D, INS, INTU, IQGAP3, IREB2, ISL1, ISLR2, ITGAM, ITGB1, IVD, JAK3, JAM2, JPH3, KAT2A, KCNA4, KCNA5, KCNE1, KCNE4, KCNJ11, KCNV2, KCTD9, KDM4D, KIF13B, KIF20B, KIF5B, KIT, KRAS, KRT15, KRTAP1-5, KRTAP12-3, L3MBTL1, LAG3, LAMP1, LBH, LCN1, LEP, LIG4, LIN28A, LINGO1, LMAN1, LMOD1, LOXL3, LYN, MACROH2A1, MAP2, MAP3K8, MAPK1, MAPK3, MAPK8, MARF1, MBL2, MBP, MBTPS2, MCOLN1, MCTP2, MDFI, MEIKIN, MEIS1, MEOX2, METTL16, MFHAS1, MICAL2, MKNK2, MLKL, MPC2, MRAP, MRGPRX2, MSH2, MSMO1, MT-CO2, MT3, MTIF3, MYADM, MYBPC3, MYH10, MYL3, MYOC, NAA50, NABP2, NAV3, NEFH, NEFL, NELL1, NETO1, NF1, NFKB1, NFKBIA, NGEF, NKX2-5, NKX6-1, NLRP1, NLRP2B, NLRX1, NME2, NODAL, NOG, NOS1, NPPA, NQO2, NR1D1, NRAP, NRG1, NRG4, NRK, NRP1, NRXN2, NUP133, NUP205, NUP54, NUP62, NXF3, OAS3, OR10H5, OR51B5, OR5H1, OR8U3, ORMDL1, OXR1, P2RX3, P2RX7, P2RY6, PAFAH1B1, PAK1, PAK6, PALS1, PARP10, PAX2, PCBP1, PDCD1LG2, PDE3B, PDE4D, PDGFRA, PELI1, PF4, PFN2, PHACTR4, PHF23, PHGDH, PHOX2B, PIAS4, PIK3CG, PINK1, PIP4K2B, PIWIL4, PKD1, PLA2G7, PLAUR, PLEKHA1, PLOD1, PML, POC1A, POU1F1, POU4F2, PPARA, PPM1H, PPP1R12A, PPP3CB, PRICKLE1, PRKAA1, PRKCA, PRKCD, PRKCE, PRKCI, PRKD2, PRKN, PRODH2, PROK2, PRPS2, PSAP, PSMA2, PSMA7, PSMA8, PSMB1, PSMB2, PSMD1, PSMD10, PSMD5, PSME1, PTGER2, PTPN9, PTPRM, PTPRS, PYCARD, RAB11FIP1, RAB21, RAB40AL, RAB5A, RAB8B, RAC1, RAG1, RAG2, RAP1A, RAPGEF1, RASSF9, RBKS, RGN, RGS4, RHEB, RHOB, RHOBTB1, RIMS3, RIPK2, RND3, RNF11, RNF183, RNF8, ROBO1, ROBO3, RPA2, RPGRIP1L, RPL32, RPL35A, RPL38, RPS19, RRAGC, RSL1D1, RTN4RL2, RYR1, RYR2, S100A10, SASH3, SCARA5, SCRIB, SEC11C, SELENOI, SELENOS, SEMA5A, SEMA5B, SERP1, SERPINA12, SFN, SH3PXD2B, SH3RF2, SHANK2, SHLD1, SHMT2, SIRT2, SKI, SKIC3, SLC11A2, SLC16A11, SLC30A10, SLC35B2, SLC4A7, SLC5A6, SLC6A1, SLC6A4, SLC6A8, SMAD7, SMC5, SMCHD1, SMCR8, SNAI2, SNAP23, SNAP91, SNCA, SOCS3, SOD1, SOX9, SPAAR, SPC25, SPHK1, SPINK6, SPN, SPTBN2, SPTBN5, SRRM4, SRSF6, SSBP4, STAT5B, STEAP2, STK3, STRA6, STRN3, STXBP3, SUCLA2, SWAP70, SYT1, SYT10, SYT3, SYT6, SYT8, TACC1, TACR1, TAF5, TARBP2, TASOR, TBX18, TBX2, TBX5, TCF3, TERT, TESPA1, TET2, TEX19, TFAP2A, TGFBR1, TGFBR2, THNSL2, THOC5, THRA, TIGD5, TIMM22, TIMP3, TLCD3B, TLR4, TNFRSF11A, TNFRSF1A, TNFSF9, TNP1, TOGARAM1, TOP1, TP53, TRAF5, TRAK1, TRIAP1, TRIB2, TRIM27, TRPM8, TRPV2, TSC1, TSPAN6, TTBK1, TUBB2B, UBA52, UBAC2, UBB, UBE2J1, UBE2J2, UBE2L5, UBE3A, UBR3, UCP2, UHRF2, ULK1, USP22, VCP, VEGFA, VILL, VIP, VPS13D, VPS28, WDR4, WNT10B, WNT3A, WRN, XBP1, XCL1, XPNPEP3, XRCC6, YWHAE, YY1, ZFP36L2, ZFP41, ZFPM2, ZNF207, ZNF593
Column: bt-30-1-98-supple2.xlsx-GO_BP-Unnamed_201

Genes (658): ABCC8, ABHD17A, ACAD11, ACVRL1, ADAM9, ADCYAP1, ADD3, ADIPOR2, AFF4, AGO4, AGRN, AGT, AGTR2, AHSG, AIFM1, AKAP6, AKR1B1, AKR1C3, AKT1, ALAD, ALDH3A1, ALK, AMBRA1, AMD1, AMOT, ANGPT1, ANK1, ANK3, ANKRD54, ANKZF1, ANXA1, AP1S2, AP2M1, APOA4, APOC2, APOE, AREG, ARFIP1, ARHGAP18, ARHGAP6, ARHGEF19, ARL6IP1, ASIC2, ASPM, ATF2, ATP11B, ATP23, ATP2A2, ATP6V1E2, ATXN3L, AURKB, B3GNT7, B4GALT1, BACE1, BAD, BAG6, BAX, BCAT1, BCL2L13, BCO2, BCR, BEX3, BFSP1, BICD2, BIRC7, BMERB1, BMP2, BMP6, BMP7, BRAF, BRCA1, BRCC3, C1GALT1C1L, CACNB4, CACNG5, CALCA, CAMK2A, CARD10, CARD11, CASQ2, CATSPERZ, CAV1, CBLC, CCL5, CCN2, CCNA2, CCNB1, CCNF, CD1B, CD1D, CD274, CD74, CDC42, CDH24, CEACAM1, CEACAM6, CEMIP, CEP131, CEP295, CEP41, CFAP157, CHMP1A, CHMP5, CHRNA6, CHST12, CISD1, CLASP2, CLDN19, CLIC4, CLOCK, CLSPN, CNOT10, CNOT6, CNTN2, COMMD1, COMMD7, CORO1C, COX7A2, COX7B2, CPEB3, CRABP2, CREB3L4, CRH, CRK, CRKL, CRX, CRY1, CRYGB, CSF1, CSK, CSNK1D, CSNK2B, CTNNB1, CTSS, CTSV, CUX2, CX3CL1, CYCS, CYFIP2, CYLD, CYP11B1, CYP4F11, CYP7A1, DAB2, DAPK1, DAPK3, DCLK1, DCSTAMP, DCTN4, DDIT3, DDIT4, DDX39B, DDX49, DEFA4, DHX34, DHX36, DIXDC1, DKC1, DKK1, DLG1, DLST, DMAP1, DNAAF19, DNAJC15, DNAJC6, DOCK10, DONSON, DPP7, DPYSL3, DRD2, DRD3, DRGX, DTL, DTX3L, DUOX2, DUSP2, DUSP22, DUSP5, DYNC1H1, E2F5, E2F6, EAF2, EDEM1, EGR1, EIF2B1, EIF4A2, ELF2, ELOVL6, ENTPD8, EP300, EPC1, EPHA1, EREG, ESR1, ESRRB, ETV5, EXOSC1, EXTL1, EZH2, EZR, F2R, F7, FABP1, FABP4, FBLL1, FBN1, FBXL5, FBXO7, FEM1A, FES, FGD5, FGF13, FGF18, FGF2, FGF8, FGF9, FIGNL1, FIS1, FLNA, FOXP2, FOXP3, FRMD7, FYN, G6PD, GAA, GABRB3, GALNS, GATA2, GATA3, GATAD2A, GBA1, GCG, GCK, GDF7, GFI1, GIPR, GLRX2, GMNN, GNA11, GNAI2, GNAT1, GNB1, GOLGA4, GP1BA, GPAA1, GPAT4, GPC1, GPC3, GPR32, GPR33, GPR37L1, GPR65, GRB7, GREM1, GRIN2D, GRIPAP1, GRM5, GRN, GRXCR1, GSTK1, H3C15, H4C1, H4C11, HBG2, HCLS1, HECW2, HEY1, HEY2, HEYL, HIF1A, HK1, HLA-DPB1, HMGB2, HMGCR, HMOX1, HNRNPH2, HOXA4, HOXB5, HPCA, HSD17B3, HSD17B4, HSPA2, HSPBP1, HTR1D, HTR2C, ICAM1, ID3, IFI27, IFI6, IFITM1, IFNA14, IFNL1, IFT57, IGFBP4, IGL, IL10, IL12B, IL13, IL15, IL18, IL1B, IL2, IL21, IL22, IL26, IL31RA, IL34, IL4, IL6R, INS, INSIG1, IRF4, ITGA3, ITGA4, ITGAV, ITPR1, KASH5, KCNA5, KCNB1, KCNF1, KCNIP1, KCNJ12, KCNK6, KDM1A, KDM6B, KHSRP, KIF22, KIF5C, KNDC1, KNTC1, KRAS, KRT1, KRTAP10-4, KRTAP12-4, KRTAP3-1, KSR2, KYNU, LAG3, LAMP1, LAMP2, LATS1, LCK, LDLR, LEPR, LIF, LLPH, LMAN2L, LMNA, LRP5, LRRC32, LRRC8B, MADD, MAFB, MAFG, MAP2K1, MAP3K1, MAPK10, MAPK11, MAPK14, MAPK9, MAPT, MCC, MCEE, MCOLN2, MCOLN3, MDM2, MEF2C, MEGF8, MEIS2, MFNG, MIS12, MLKL, MLST8, MORC3, MPO, MRPL21, MSH4, MST1, MSTN, MT-CO2, MTMR3, MTX1, MYB, MYF5, MYL6, MYO16, MYO5A, NAA80, NACC2, NADK, NCK1, NCKIPSD, NCOA1, NCOA3, NCR3, NDEL1, NDST4, NEDD4L, NEXN, NF1, NFASC, NFE2L2, NFKBIE, NFYA, NGEF, NLGN2, NME3, NNAT, NOLC1, NONO, NOTCH1, NOX4, NPM1, NPY5R, NR1D1, NR1H2, NR2F6, NRAP, NRP1, NTF3, NUP210, NUP85, NXF2, OGG1, OLAH, OPN1LW, OR10AG1, OR2L13, OR5M3, ORMDL3, P2RX2, P2RX4, P2RY6, P2RY8, P3H1, PABPC1, PABPN1, PACSIN1, PARD6A, PARN, PARP1, PARS2, PAX5, PAXIP1, PCBP2, PDE6B, PDGFA, PDGFB, PDGFRB, PDP2, PER2, PERP, PEX7, PF4V1, PFN1, PGLYRP4, PHACTR2, PIK3R1, PIK3R6, PIP4K2C, PKIB, PKN1, PLAU, PLEK, PLG, PLOD2, PMM1, POLDIP3, POU2F2, POU4F2, PPARA, PPARG, PPM1F, PRKAA1, PRKACA, PRKAG2, PRKCB, PRKCG, PRMT2, PROX1, PRPF19, PRPSAP1, PSEN1, PSMA3, PSMB1, PSMB2, PSMB3, PSMC1, PSMD11, PSMD2, PSMD6, PSME2, PSME4, PTGER3, PTGS2, PTPN22, PTPRG, PVR, RAB17, RAB1A, RAB25, RAB33A, RAC2, RAD23A, RARRES2, RASA1, RAX2, RBBP8, RCAN1, RELA, RELN, RET, RETREG3, RFLNA, RGS2, RHOA, RHOG, RIPOR2, RMI1, RNF8, RNLS, ROBO2, RPL34, RPL38, RPL5, RPLP0, RPP40, RPS27A, RPS3, RRAD, RUNX2, RXFP2, S100A7, S100A8, SALL1, SAXO2, SC5D, SCARB1, SCP2D1, SDC1, SEMA3D, SEMA7A, SERP1, SFRP1, SGPL1, SH3RF3, SIRT2, SIRT4, SLC35D3, SLC4A11, SLC6A4, SLC6A9, SLPI, SMO, SMURF2, SNX9, SOD1, SOX1, SOX17, SOX4, SPEF1, SPEN, SPOCK2, SPTA1, SPTBN4, SRCIN1, SRF, SRPRA, SRSF7, ST6GALNAC6, STC2, STK4, STX12, SUFU, SYK, SYNGAP1, SYT2, SYT3, SYT4, SYT7, SYVN1, TACR3, TAF4, TAF6, TAF9B, TAOK2, TBC1D30, TBX18, TBX3, TBX5, TCF12, TEKT2, TESK1, TFAP2A, TGFB1, TGFBR2, TGFBR3, THOC1, THRB, TIMELESS, TIMP4, TLN2, TLR9, TMEM120A, TMEM131L, TMEM138, TMEM259, TMSB4Y, TNC, TNF, TNFAIP3, TNFRSF14, TNP2, TOP2A, TOR1A, TP63, TRADD, TRAF6, TRIP11, TRMT5, TRPM4, TSG101, TSPYL2, TWIST1, TYMS, UBASH3B, UBB, UBC, UBQLN4, UBR1, UBXN1, UCP3, USP21, VAMP2, VAMP7, VEGFA, VEGFC, VIL1, VSNL1, WEE2, WNT3A, WNT4, XPA, YES1, YWHAG, ZBTB1, ZBTB17, ZBTB20, ZBTB7B, ZC3H10, ZC3H12A, ZFAND2B, ZFYVE27, ZMIZ1, ZNF451, ZP1, ZSCAN4, ZSWIM5
Column: bt-30-1-98-supple2.xlsx-GO_BP-Unnamed_202

Genes (652): ABCA12, ABCA3, ABCD3, ABHD14B, ABL2, ACAA1, ACADL, ACAT1, ACBD5, ACIN1, ACSL1, ACTB, ACTC1, ACTN2, ACVR1C, ADAM15, ADGRG7, ADGRL3, ADORA3, ADRA1B, ADRA2A, ADRA2C, AGT, AKAP8L, AKR1C3, AKT1, AKT2, ALKBH1, ALOX12B, ALOX15, ANAPC15, ANK2, AOC1, AOX1, AP1M1, AP1S1, APAF1, APLNR, APOA1, APOA2, APOB, APOC3, AQP2, ARHGAP1, ARHGDIA, ARL6, ARL6IP1, ARPIN, ASAH1, ASXL1, ATP1A1, ATP2B4, ATP6V0D1, ATP6V1H, AVPR2, AZIN1, B3GAT3, B4GALT5, B4GALT6, BABAM2, BAD, BAP1, BCL2, BCL9L, BCOR, BLM, BMERB1, BMP4, BMP6, BNIP3, BRCA2, BRF2, C1QBP, CACNA1A, CACNG1, CACNG4, CAMK2B, CAPN2, CAPZA3, CARD10, CARTPT, CAV3, CBL, CBLC, CCL11, CCL19, CCL7, CCN1, CCN3, CD1C, CD27, CD320, CD3E, CD5, CDC42, CDC73, CDH22, CDK1, CDS2, CENPL, CEP131, CER1, CFAP20, CFD, CHCHD10, CHD5, CHD7, CHMP4C, CHMP6, CIMAP3, CKAP5, CLASP1, CLIP1, CLIP3, CLOCK, CLU, CNIH2, COLEC12, COLQ, COPZ2, CPNE1, CPNE9, CPO, CRAT, CREBBP, CRK, CRPPA, CRYGC, CSF2, CSNK1D, CSNK2B, CTH, CTNNA1, CTSB, CTSZ, CXADR, CXCL10, CXCL8, CYP11B2, CYP26B1, CYP2D6, CYP7B1, CYP8B1, DACH1, DAG1, DAZ1, DAZ3, DBN1, DBR1, DCAF6, DDX56, DGAT1, DIS3, DLGAP5, DMD, DNA2, DNM2, DRD1, DRD3, DRD4, DSCC1, DTX3L, DUOXA1, DUSP3, DUSP6, DYNC2LI1, DYNLT2B, E2F1, E2F4, E2F6, E4F1, EFNA1, EHD3, EIF3E, EIF4A3, EIF4EBP1, EIF4G1, ELANE, ENHO, EP300, EPAS1, EPHA3, EPN1, EPYC, EREG, ESRRG, EVL, EXO1, EXTL2, EYA1, EZR, F13B, F2, F2RL1, FABP2, FABP3, FAM168A, FANCM, FAP, FBN2, FBXO5, FBXW7, FBXW8, FCHSD2, FGA, FGF1, FGF10, FGF23, FGF4, FGF9, FGFR3, FLNA, FLT1, FMR1, FOLR1, FOXA1, FOXB1, FREM2, FYB2, G6PD, GAB1, GABRA1, GABRD, GAK, GAL, GALNT10, GAPDHS, GATA2, GBA1, GCGR, GDAP2, GDF10, GGT1, GLI1, GNA15, GNAI3, GNAT2, GOPC, GORASP1, GP1BB, GPATCH3, GPC1, GPER1, GPM6A, GPR17, GPR35, GRIA1, GRIK2, GSK3B, GZF1, GZMB, H2AZ1, H4C3, H4C4, H4C9, HAUS3, HBQ1, HECW2, HES5, HGS, HIF1A, HIP1R, HLA-DQA1, HLA-E, HMGCS1, HNF1A, HNRNPH3, HOXA5, HOXB6, HOXC13, HS3ST3B1, HSD17B4, HSPA8, HSPBP1, HTR2A, ICAM1, IFI27L1, IFNA16, IFT20, IGF1, IGLL1, IL10, IL11, IL12RB1, IL17A, IL17RC, IL1B, IL5, ILK, INCA1, INPP5A, INPP5D, IPPK, IRS1, IRS2, ITGB1, ITGB1BP1, ITGB3, ITPKA, ITPR2, JAG1, JPH3, JPH4, KCNA6, KCNC1, KCNG1, KCNG2, KCNG3, KCNJ13, KCTD11, KDM1A, KDR, KHK, KIT, KITLG, KLRK1, KRT6A, KRTAP10-12, KRTAP10-6, KRTAP3-2, LAMP1, LAMP3, LATS1, LBP, LCP1, LDHA, LDLR, LGALS3, LIMA1, LIMCH1, LIMD1, LLPH, LMO3, LTO1, LY96, MAD2L1, MAGEA2B, MAGEF1, MAP1LC3B2, MAPK1, MAPK10, MAPK13, MAPKBP1, MAST2, MBD3, MECP2, METRNL, MFAP2, MIB2, MICB, MID1, MID1IP1, MIF, MKX, MLC1, MNS1, MRPS28, MTCH1, MTHFD1, MTMR2, MUC15, MUL1, MYC, MYD88, MYF6, MYLK, MYO10, MYOF, NAF1, NANOS3, NCK1, NCKAP1L, NDFIP1, NDUFA12, NECTIN1, NEDD4, NEK7, NEUROD4, NEUROG3, NFKB1, NFKBIL1, NFYB, NGDN, NKAIN4, NLRC3, NMB, NMD3, NME4, NMUR2, NOP53, NOS3, NOTCH1, NPPA, NPTN, NPY2R, NRIP1, NRP1, NSMCE1, NSMCE2, NT5E, NTF3, NTRK3, NUDT1, NUP85, OR10J1, OR14A16, OR5J2, OR5M8, OSBP, P2RX7, PAK1, PAK5, PAM, PAX7, PCK1, PCNA, PCSK7, PDGFB, PDGFRB, PDIK1L, PDP1, PDRG1, PERP, PEX13, PHF13, PICK1, PIGL, PIH1D2, PIP5K1A, PKD1L1, PLAT, PLBD1, PLCE1, PLCG2, PLG, PLS1, PMM2, POC1A, POMZP3, PPARA, PPARD, PPP1R37, PRDM14, PRKAA1, PRKAA2, PRKACA, PRKAR1A, PRKCG, PRLH, PRMT1, PRPSAP2, PRRC1, PSD, PSEN1, PSMA4, PSMB2, PSMB3, PSMB4, PSMC2, PSMD12, PSMD3, PSMD7, PTAFR, PTCD2, PTGER4, PTN, PTPN11, PTPN22, PTPRO, PYCARD, QDPR, RAB11B, RAB6A, RAET1L, RAG1, RAN, RAPGEF2, RASAL1, RBM17, RDH12, RDX, REEP2, REV3L, RFTN1, RGS4, RGS9, RIMS4, RIN2, RIPK1, RIPK2, RIPOR2, RMI2, RNF112, RNF185, RNF8, RNFT1, RORA, RPL11, RPL13A, RPL35A, RPL38, RPLP0, RPS5, RPS6KB1, RPSA, RPTOR, RRP15, RTF1, RTN4, RUNX1, RUVBL1, RYR2, S100A8, S100B, SACS, SARDH, SASH1, SCARB2, SCARF1, SCD, SCGB1A1, SCIN, SDC4, SDCBP, SDR16C5, SEMA5A, SERPINC1, SERPINF1, SERPINF2, SERPINI1, SESN3, SETX, SFI1, SFRP2, SGCD, SH3BP4, SHANK1, SHC1, SHISA6, SHLD2, SHOX2, SIAH2, SIK1, SIN3A, SIRPA, SIRT1, SLA2, SLC10A1, SLC10A7, SLC12A5, SLC25A33, SLC39A14, SLC41A1, SLC6A12, SLC6A18, SLC8B1, SLC9A1, SLF2, SNAI1, SNAP91, SNCA, SNW1, SNX19, SOST, SOX9, SPANXB1, SPATA31E1, SPHK1, SRC, SRD5A1, SRF, SRSF4, SSR1, STAC2, STARD3NL, STAT3, STC1, STK11, STYXL1, SULF2, SUZ12, SYT5, SYT8, SZT2, TAC1, TAF1L, TAF7, TAL1, TBC1D10C, TBC1D21, TBX3, TBXA2R, TCAF1, TCOF1, TFAP2B, TFAP4, TGFB2, TGFBR1, TH, THBS1, THBS3, THG1L, THTPA, TIPARP, TLE6, TMEM88, TNC, TNFRSF11B, TNFRSF21, TNFRSF8, TNFSF11, TOP2B, TOPAZ1, TP53TG5, TP73, TRADD, TRAF3, TREM2, TRIM32, TRIM44, TRIM5, TRIM72, TRMT9B, TRPV4, TSC1, TTBK2, TTLL6, UBA52, UBC, UBE2B, UBE2NL, UNC13A, UPRT, UTP14A, VAX2, VDR, VEGFA, VIL1, VPS4A, WNT1, WNT3A, WNT5A, XAB2, XPO1, YBX3, YEATS4, YWHAH, ZAP70, ZC3H7B, ZFP36, ZNF683, ZSWIM6
Column: bt-30-1-98-supple2.xlsx-GO_BP-Unnamed_203

Genes (649): A2M, AACS, ACACB, ACADL, ACADVL, ACAT1, ACHE, ACP3, ACP4, ACP5, ACSL3, ACVR1, ACVR2A, ACVRL1, ADIPOQ, ADORA1, ADRA1B, AGL, AGT, AHCTF1, AHNAK, AIF1, AKT1, AKT2, ALAD, ALDH3A1, ALOX12, ANGPTL4, ANK3, ANKIB1, ANO6, ANXA1, ANXA2, ANXA6, AP2S1, AP3D1, APAF1, APOA4, APOE, AQP3, ARC, ARF1, ARHGDIB, ARHGEF11, ARHGEF5, ARID5B, ARL2, ASCL1, ATF7IP, ATG13, ATM, ATP2A2, ATP5IF1, ATP6V0D2, ATP6V1F, ATP7A, ATP8A2, B4GALT5, B9D1, BAG3, BAG4, BBC3, BCAT2, BCCIP, BCL10, BCL6, BCL9L, BEND3, BET1L, BHLHA15, BMP10, BMP8A, BPIFA1, BST2, BTG2, CACNA1C, CACNB2, CALHM1, CAMK2D, CAND1, CARMIL2, CARTPT, CAV3, CBL, CBX5, CCBE1, CCL11, CCL2, CCL21, CCL8, CCN2, CCNB1, CCNB1IP1, CCR5, CD1D, CD4, CD6, CDC42SE1, CDY2B, CEACAM6, CEP135, CFAP44, CFLAR, CHMP4C, CLDN1, CLEC4C, CLEC4E, CLNS1A, CNIH2, CNOT1, COA3, COG1, COL4A3, COMP, COX7B, CPNE1, CRADD, CRBN, CREB3L2, CREM, CRH, CRKL, CRP, CRY1, CRYAA, CRYGD, CSF2, CSF3, CSNK1E, CTIF, CTNNA1, CTNNA2, CTNND1, CTPS2, CTSD, CTSO, CUL7, CXADR, CXCR2, CYFIP1, CYP27B1, DAG1, DAZ2, DAZL, DCC, DCHS1, DEFA1B, DEFB114, DENND4C, DGAT2, DGKB, DGKI, DIAPH1, DLX1, DNAH5, DNASE1, DNMT1, DPCD, DPF3, DRD2, DRD4, DSCAM, DUSP19, DUSP4, DUSP7, E2F1, E2F2, E4F1, ECT2, EDA, EFCAB7, EFEMP1, EFNA2, EGR2, EIF4E, ELMO2, EME1, EPGN, EPHA1, EPHA4, ERLEC1, ETFA, ETS1, EXOSC5, EXTL3, F2RL1, F2RL2, F3, FABP3, FABP4, FABP5, FADD, FBXO4, FBXW7, FCN3, FGB, FGF10, FGF2, FGFBP1, FGG, FHOD3, FIGNL1, FLT3, FOSL1, FOXC1, FOXL1, FOXO1, FOXP3, FZD1, G6PC2, GABRA2, GABRE, GADD45GIP1, GAP43, GAS6, GATA1, GATA4, GATA5, GBA1, GBGT1, GCG, GCK, GCNT2, GCNT3, GDAP1, GDI1, GH1, GLI2, GNAI2, GNB1, GNPAT, GOLGA2, GON4L, GP5, GPR15LG, GPR18, GPR33, GPR68, GPRC5B, GPX4, GRB2, GRIA2, GRK7, GRM1, GSK3B, GSN, GTF2H5, H3C1, H4C6, H4C8, HACE1, HAP1, HAUS5, HAVCR2, HBEGF, HBZ, HCK, HELB, HES6, HEY2, HK1, HLA-DQA2, HMBOX1, HMGB1, HMGCS2, HMOX1, HNRNPK, HNRNPU, HOXA6, HOXB7, HPN, HSD17B7, HSD17B8, HSD3B7, HSP90AB1, HSPA13, HTR1A, HTR2B, ICAM1, ICOSLG, ID1, IDH1, IFI27, IFNA17, IFNB1, IFNG, IFT172, IFT22, IFT25, IGF1, IL10RA, IL12B, IL13RA2, IL18, IL1B, IL1R1, IL20RB, IL21, IL23R, IL36B, IL6, ILK, INKA1, IQGAP1, IRF4, ISG20, ITGA3, ITGAV, ITGB2, ITPR3, JADE2, JAK2, KCNA7, KCNC2, KCNH1, KCNJ14, KCNK15, KCNQ4, KDM1A, KDM5D, KHSRP, KIFC1, KITLG, KLF10, KLF7, KLHDC3, KLHL3, KLK14, KLK2, KRT16, KRTAP10-7, KRTAP9-2, LAMA2, LBP, LCK, LDHA, LEF1, LEP, LGALS3BP, LGALS9, LGR5, LIG1, LIMA1, LPCAT1, LRRC4C, LRRK2, LTN1, MAGI2, MAP2K2, MAP2K4, MAP2K7, MAP4K4, MAPK15, MAPK3, MAPK8, MAPK8IP3, MAPT, MBTPS1, MCMBP, MDFIC, MED1, MEF2C, MEFV, MITF, MKKS, MMP12, MOAP1, MRPL58, MTFR1L, MTHFR, MTMR1, MTMR14, MTOR, MYADM, MYH3, MYOD1, NALF2, NASP, NCOA1, NDST3, NECTIN1, NECTIN2, NEDD4L, NEFH, NEGR1, NEK10, NF1, NFS1, NFYC, NKX1-1, NKX2-1, NKX6-1, NLGN3, NNT, NOG, NOS2, NOTCH1, NOX4, NPPA, NPPC, NPTN, NR0B1, NR2F2, NRP2, NSUN2, NT5E, NTF4, NUB1, NUP155, NUP62, ODF2, OR10A4, OR2V2, OR4C13, OR5M11, OSGIN2, OSM, OSR1, OTC, OVGP1, P2RY1, PAK3, PAM16, PAPPA, PARG, PAX5, PCGF2, PCID2, PCNA, PDCD1, PDCD4, PDE4D, PDGFC, PDGFRA, PDK2, PDS5A, PDX1, PEX2, PGGT1B, PHF23, PHLPP2, PHYH, PIGB, PINK1, PITPNC1, PIWIL1, PLA2G4C, PLAU, PLEKHM2, PLXNA1, PNP, POC1B, POMGNT1, PPIB, PPP1R26, PPP1R3G, PPP1R9B, PRKAA2, PRKAB1, PRKACA, PRKCZ, PRKX, PSMA5, PSMB3, PSMB5, PSMC3, PSMD13, PSMD4, PSMD8, PTAFR, PTEN, PTGFR, PTK2B, PTPN1, PTPRS, QPCT, RAB27B, RAB3GAP1, RANBP2, RASAL1, RDX, RFC1, RGCC, RHOA, RHOBTB1, RHOH, RHOXF1, RIMS1, RIMS2, RIPK1, RMP64, RNASEH2B, RNF115, RNF125, RNF149, RNF207, RNF215, ROPN1B, RORB, RPL26, RPL37, RPS10, RPS19, RPS2, RPS4Y2, RPS6KB2, RPS7, RSPO1, RSRC1, RUNX3, RYR2, S100A1, S100A9, SCARA5, SCP2, SCRT2, SDC4, SDCBP, SDF2L1, SDF4, SELENOS, SEMA5A, SERPINA1, SERPINF1, SH3D19, SHANK2, SHARPIN, SHH, SHPK, SHROOM4, SIRPA, SIRT2, SIX5, SKP1, SLC10A2, SLC17A7, SLC24A3, SLC25A14, SLC27A1, SLC34A1, SLC35D1, SLC39A4, SLC6A3, SLC7A1, SLC8A1, SLC9A1, SLC9A7, SLCO4C1, SMAD7, SMC1A, SMURF1, SMYD1, SNAPIN, SOAT2, SOD1, SORBS2, SORL1, SOX11, SOX9, SPAAR, SPRED1, SPRED2, SPTBN5, SPX, SREBF1, SRGN, SRSF5, SS18L1, STAP1, STAT6, STMN1, STOX1, STPG1, SUMO1, SUN2, SV2A, SYNE1, SYNGAP1, TACR2, TAF9, TASOR, TBC1D13, TCF7, TCF7L2, TCIM, TEK, TESK1, TGFB2, TGFBR1, TGFBR2, THOC3, THRA, TIGAR, TKFC, TLR4, TMEM161A, TNFRSF11A, TNFSF10, TNKS, TNNC2, TOMM5, TONSL, TOP3A, TPD52L1, TREML1, TRIM72, TRIP13, TRPM3, TRPM4, TRPV4, TRUB2, TSC2, TSKU, TTC39B, UBB, UBE2G2, UBE2O, UBTF, UNC119, USP29, USP46, VANGL2, VASH1, VEGFA, VEGFB, VPS4B, VSIR, VSTM1, VTN, WARS1, WDR1, WDR3, WDR46, WDR62, WDR74, WNT10B, WNT4, WNT5A, WNT7A, WWOX, YARS2, YWHAE, YWHAH, YWHAZ, ZBTB16, ZEB1, ZFP36L1, ZNF281, ZPR1
Column: bt-30-1-98-supple2.xlsx-GO_BP-Unnamed_204

Paper: PMC8724844 (part 73 of 138)
